Source: Rummagene, which extracts columns of genes from supplementary tables. Genes are given as human symbols even where the study used another organism, and not in the table's order.

Genes (6): BAG6 C6orf47 CLIC1 GPANK1 MSH5 PRB3
Column: main.nxml-Table_4-Unnamed_0

Paper: PMC11402774
